Gene lists read by software from the paper's tables and supplementary files (Rummagene). Names were converted to human gene symbols, whatever the organism studied; row order is not kept.

Genes (403): TESMIN CHIA MYH11 PRDM16 PIGR CA3 MELK HLA-DPB1 TMEM100 ASPM CAVIN2 AUNIP HLA-DRA ZDHHC11B STC2 ST3GAL5 MYBL2 PFKP DSCC1 TLR2 SH2D1A CDKL2 SLC2A1 CD22 CD1B EXO1 SNX30 ROS1 LRRK2 GLB1L3 MACROD2 SERPINB5 HLA-DRB1 MS4A1 CYP24A1 CCNB1 STC1 DEPDC1 CCNA2 KIF4A ZAP70 FAM216B CPLX2 CDCA3 TNNT1 CD19 INMT AQP5 BPIFB1 SCGB3A2 CLEC3B SCN7A CPAMD8 CYP4B1 LAMP3 IQGAP3 KIF23 NCAPG COL14A1 ADGRF4 OIP5 CCR7 ATP13A4 ECRG4 CDC45 FCER1A POLE2 CD27 DLGAP5 CENPI CFTR UBE2S FHL1 LYPD3 RAD51AP1 CYP2B6 RPL39L CD79B TOP2A LTB MYEOV C1orf116 TMPRSS2 PLA2G4F WIF1 GAL SLC34A2 XRCC2 CPS1 CDCA5 SPAG5 SPC24 CHEK1 CACNA2D2 SASH3 FAM111B MFSD2A IRX2 CDCA8 CX3CL1 NTS CH25H LCK CD1E TAP1 CCL17 IGSF9B SEPTIN1 F13A1 NUSAP1 HLA-DRB5 CPA3 CD48 CTSH BUB1B SPARCL1 KIF11 GINS2 CTHRC1 B3GNT8 THEMIS RRM2 LRRN4 GNG4 RNASE1 CD5 MFAP4 SLC46A2 TBC1D10C GGT6 CLEC10A CLDN18 CLSPN MCM10 PLK1 FOXM1 MRC1 ANOS1 SACK1A CCNE1 FOLR1 MCM4 ITGA8 MKI67 IGF2BP3 TPX2 HILPDA CD69 PEBP4 CD247 CD79A ADH1B CD207 CKS2 FOLR2 RASGRF1 GZMK HLA-DQB2 PTGDS A2M SPOCK1 SACK1D ICOS COL11A1 NFIX ELN FOSB CABCOCO1 AGER KCNQ1 HROB CIMAP3 KIF14 FAM107A MS4A15 SAPCD2 CX3CR1 ZWINT KLF15 SFTA2 CYP4X1 SFTPB GINS1 CRTAC1 SELENBP1 RECQL4 DSP PLEK HJURP SLC22A31 HLA-DOA CENPW CDC25A SGO1 RAB7B CENPF CDK1 CD1A CLIC5 JCHAIN CDC6 NCAPH PRELP BTNL9 SKA1 TROAP CDKN3 FDCSP CCNB2 LGI3 VEGFD MAP4K1 HOPX CD3G SPC25 P2RY10 UBE2C HLA-DPA1 MTFR2 GTSE1 KIF18B CXCL17 CHRDL1 SFTPD CENPE NEK2 SFTPA2 UHRF1 NDNF PBK PCLAF UBE2T CTSV CDC20 PRC1 CRYM RAD51 FGL2 KCNJ15 PGC SIT1 ALOX15B UCK2 AQP4 SORCS2 NPC2 DTL ADAM12 FMO2 KIF15 IRF4 SHE CEP55 LMO3 SFTPC PLA2G12B TRAT1 AQP3 HMGA1 CDT1 GDF10 GGTLC1 ACAP1 ZNF750 IKZF3 CD2 CD1C DES UBASH3A ABCA3 ESPL1 AURKB MCEMP1 NUF2 PTTG1 RHOV CD6 STING1 BIRC5 S100B VSIG2 OLR1 CXCR6 PYHIN1 TMEM130 CD74 SLAMF6 SERPIND1 LOXL2 TCF21 ADAMTS8 ITGAL NDC80 SPATA18 CR2 DEPDC1B PRG4 MAD2L1 PTPRC NCAPG2 ANLN KIFC1 KPNA2 COL12A1 SLC7A5 MAMDC2 ASF1B TK1 NEIL3 PLK4 SPIB HLA-DQA1 LRRC36 ABI3BP ARHGAP9 CFAP221 CDCA2 HABP2 CTSG SCNN1B KRT6A CIP2A HLA-DQB1 C16orf89 HLF C7 BMP3 CHIT1 AOC3 HMMR TPSAB1 SFTPA1 KLRB1 HSD17B6 SLIT3 RAP1GAP NR0B2 E2F1 RASAL3 SCGB3A1 RAD54L IL33 SUSD2 AURKA DPP4 PFN2 DMBT1 CKAP2L CRTAM TDRD10 SLCO2B1 PKMYT1 TNFRSF17 BUB1 PRR11 CLDN2 MGP SCTR CHI3L2 GCLC MCM2 CENPA GGH ARHGAP11A TMEM163 KIF20A NKX2-1 KIF2C NAPSA C4BPA CENPU ORC1 GJB2 PIMREG TTK HPGDS SCGB1A1 PLA2G1B CTLA4 TXNRD1 ACKR1 CDC25C PLOD2 TPSB2 SKA3 ADGRF5 ECT2 CORO1A EGLN3 EIF4EBP1 CCL13 MYBPHL CLIC6 LAX1 TRIP13 PSTPIP1 CFAP95 LPL GPR174 RACGAP1 LY6K POPDC3 DLC1
Column: Table1.XLSX-Table_S1-Table_S1_A_list_of_418_DEGs_associated_with_prognosis
Caption: Click here for additional data file

Paper: PMC9884810
